Paper: PMC5662568
Source: Rummagene, which extracts columns of genes from supplementary tables. Genes are given as human symbols even where the study used another organism, and not in the table's order.

Column: 41598_2017_13905_MOESM5_ESM.xls-canditate_oncogenes-Comparison_of_FPKM-values_from_liver_transcriptomic_data_of_BMR_R_und_NMR
Caption: Investigating functional gene categories, the majority of candidate oncogenes (15 of 2**4**)  Supplementary dataset 4
Genes (31): PFN2, HNRNPA1, PTGES3, CCT7, ACTL6A, CCNB1, ALDOA, NAP1L1, PPP1CC, CLIC1, ALYREF, NPM1, KHDRBS1, MCM2, CS, CCNA2, NME2, PFDN4, TUBG1, MSH2, H4C3, SAE1, SLC1A5, TUBB, MCM3, FBL, RCC2, RAN, PKM, NUP205, TOP2A

Column: 41598_2017_13905_MOESM5_ESM.xls-candidate_tumor_suppressors-Comparison_of_FPKM_values_from_liver_transcriptomic_data_of_BMR_R_and_NMR
Caption: Investigating functional gene categories, the majority of candidate oncogenes (15 of 2**4**)  Supplementary dataset 4
Genes (154): MTERF3, BAG3, DYNLT2, RRH, GNMT, APOC2, CP, NR1H3, ASPRV1, NNMT, OTC, GLYATL1, DLGAP3, PLGLB2, SCGB1A1, HSD17B6, TTR, CYP2D6, ITIH4, ALDH6A1, SLC35C1, CYP3A4, ACAA1, TBX4, INKA2, TYROBP, UGT2B4, GADD45B, CYP4F2, DPYS, PRSS22, CSMD3, PPP1R1A, HBB, ACP2, UGT2B7, ORM2, SLITRK6, SERPINC1, GCC2, CYP2C9, SEC14L2, GNE, HRG, PON3, ANGPTL3, GHR, F12, AGL, HLA-DRA, NMRAL1, CTH, SERPING1, DPEP1, CFHR2, CFH, SERPINA3, GSTZ1, MMUT, SLC22A1, LBP, HPR, CYP2E1, RGS9, CAT, SMIM14, IL3, CYP3A7, CES2, UNKL, TREM2, IQCB1, A1BG, PDK2, BPIFA2, TAT, AP3B2, SLC38A3, KCTD4, C6, GATM, BTD, GC, STAG3, FGA, C1R, DMGDH, THRSP, VAMP5, NGEF, BHLHE40, SDS, BHMT, PBLD, SERPINA6, PPP1R13L, UPRT, F9, APCS, GAD2, SULT2A1, ALDH2, C20orf204, ACSL1, SLC27A5, RRAD, CYB5A, C9, HGFAC, SLC17A7, ALDOB, COX19, PCSK6, LRFN5, APOC3, DNAAF19, CCM2L, PLG, HMGCS2, FGG, RELB, KNG1, TFR2, CYTH3, ITIH1, RTBDN, PLA2G2A, MFGE8, C1QTNF4, PTPRCAP, CPB2, GRB14, C1S, HCLS1, MRM1, GZMB, CFHR3, CPA5, ENG, CFB, DECR1, PROS1, SNCG, CLRN1, SERPINF2, CFI, HABP2, MBL2, ADH4, ZNF821, ACAA2, RDH5, NDRG2, TDO2

Column: 41598_2017_13905_MOESM6_ESM.xls-aging_related_genes-Comparison_of_FPKM_values_from_liver_transcriptomic_data_of_BMR_R_and_NMR
Caption: expressed at >2-fold higher levels in normoxic Spalax liver compared to rat (Supplementary dataset **5**)  Supplementary dataset 5
Genes (55): GSK3A, EFEMP1, PROP1, JUND, WRN, SIRT1, BMAL1, CEBPB, MTOR, EEF1E1, GHR, EIF5A2, A2M, HELLS, GHRH, ADCY5, TP63, MSRA, IKBKB, BUB1B, CISD2, NUDT1, KCNA3, SIRT6, CDK7, ARHGAP1, SOD2, SHC1, ATM, SLC13A1, FGF21, NFKBIA, ATR, CETP, XRCC5, HTRA2, MIF, HTT, TP53, POU1F1, GH1, STUB1, NCOR2, TOPORS, BUB3, DGAT1, PLAU, EPS8, SIRT7, BRCA1, KL, POLG, RAE1, TPP2, AGTR1

Column: 41598_2017_13905_MOESM13_ESM.xls-result_table-PAML-analyses_results_table_Free_ratio_One_ratio_Numbers_ω_dN_dS_ratios
Caption: functional sequence changes may cause species-specific adaptations in Spalax genes. The coding sequences of **12**  Supplementary dataset 12
Genes (98): A2M, DSCAM, MAP2K4, UBC, SLC13A1, GHRH, EN1, CHRNB4, SIRT7, CCDC66, PROP1, EFEMP1, GRK3, MSRA, SHC1, AGTR1, NFKBIA, RAE1, LGR5, TP53, POU1F1, NCOR2, BNIP3L, EEF1E1, WRN, BRCA1, PTEN, BUB3, VCP, HTRA2, RAB37, CETP, FGF1, STUB1, HELLS, HIF1A, PARP1, JUND, WDR48, TJP1, HTT, XRCC6, TRPV1, TOPORS, ARHGAP1, H2AX, CEBPB, KL, RPA3, FGF9, RSU1, EPS8, IKBKB, MAST4, HES1, BUB1B, MIF, NUDT1, BLM, SIRT1, ERBB4, FOXC1, GRHPR, RAP1GAP2, GATA3, BMAL1, RPA2, POLG, GHR, NLRP2, XRCC5, GSK3A, KCNA3, RUNX3, RBBP6, MYC, FGF21, ERCC2, AEBP2, SIRT6, FGF10, RPA1, FGF20, DGAT1, XPA, EGFR, TBC1D1, SOD2, ADCY5, EIF5A2, TPP2, TP63, ATR, RUNX1, PLAU, ATM, CDK7, RBMS3

Column: 41598_2017_13905_MOESM7_ESM.xls-damage_repair_genes-Comparison_of_FPKM_values_from_liver_transcriptomic_data_of_BMR_R_and_NMR
Caption: In our list of 1**6**  Supplementary dataset 6
Genes (108): MLH3, ENDOV, PMS2, MGMT, MSH5, RNF168, CDK7, DUT, GADD45A, SMUG1, PER1, POLD1, CCNH, EME2, RAD23B, TREX2, MSH4, POLE, XRCC3, TOP1, TP53, CETN2, XRCC2, MSH2, NEIL3, GADD45G, RPA3, HUS1, ERCC1, CLK2, GTF2H4, FANCB, GTF2H2, MLH1, POLL, LIG1, PRKDC, XPA, MSH6, RPA1, BRCA1, LIG4, MDM2, POLH, XPC, PCNA, FANCM, MMS19, DDB1, OGG1, SHPRH, MPG, POLG, TOPBP1, RIF1, MBD2, RAD23A, SPO11, RNF8, POLQ, CHEK2, NEIL2, RECQL4, ATRIP, RAD51B, GTF2H1, MDC1, PNKP, ATM, PMS1, FANCA, RAD9A, RAD1, FANCE, POLM, DMC1, RPA4, TDG, APEX2, TOP3A, RAD50, XRCC1, ATR, POLB, MRE11, UNG, GTF2H3, FANCC, MNAT1, RECQL5, RAD51, CHEK1, NEIL1, MBD4, LIG3, MUS81, GEN1, ARHGAP24, RAD18, WRN, RAD54B, TDP1, RPA2, TOP3B, FANCD2, RNF4, MSH3, BLM

Column: 41598_2017_13905_MOESM12_ESM.xls-Tabelle1-Additional_file_15
Caption: mouse and human RNA-Seq data and compared them to our own data (Supplementary dataset **11**)  Supplementary dataset 11
Genes (208): BHMT, MBL2, AGTR1, POLK, SLC1A5, TREM2, PFN2, FANCD2, DDIT4, MSH6, SIRT6, FOXO3, SCGB1A1, MPG, TOPORS, SAE1, SDS, PIK3R3, OTC, HGFAC, CCDC66, MDC1, DSCAM, ALDOA, MSH4, CHRNB4, MAST4, NNMT, HELQ, ARHGAP1, DMGDH, UPRT, DLGAP3, NHEJ1, C1QTNF4, PNKP, TOPBP1, EME1, PCSK6, RAE1, TBC1D1, PFDN4, HELLS, TOP1, RPA3, THBS1, SLC13A1, ACTL6A, BAG3, RAD50, GTF2H2, PALB2, WRNIP1, WRN, RIF1, MSH5, FANCA, BNIP3L, CCT7, CYP2E1, PIK3C2B, MAD2L2, DUT, SNCG, ATRX, HABP2, PCNA, RAD51B, EPAS1, PIK3C2G, SLITRK6, RECQL5, FEN1, CS, ASPRV1, COX19, SHPRH, ALDOB, BRCA2, SOD2, CISD2, POLQ, THRSP, XRCC1, RAD54B, GRB14, NEIL2, ATRIP, EXO1, JUND, POLH, PPP1R1A, NUP205, ZNF821, MTOR, BUB3, POLM, FBL, AEBP2, RAD18, TOP3A, XPA, BTD, DMC1, FGF1, RAD9A, PARP2, A2M, EEF1E1, NBN, CETP, ERCC8, PBLD, ERCC1, BRIP1, PKM, ANGPTL3, MUS81, MDM2, RBBP8, REV3L, LGR5, TOP2B, UBE2N, RAB37, GNE, NCOR2, XRCC6, BLM, CYTH3, GSTZ1, TOP3B, ATM, ATR, MCM3, HTT, RPA2, MMUT, ACAA2, PMS2, TDP1, MSH2, XRCC2, RPA1, POLI, VAMP5, MLH1, PRKDC, FANCG, MRM1, RECQL4, AP3B2, CDK7, PPP1R13L, STUB1, OGG1, MBD4, PIK3AP1, GNMT, RAD51C, GADD45B, PIK3R4, FANCI, TDP2, XRCC3, GZMB, PIK3C2A, DNAAF19, NGEF, FAN1, GH1, NUDT1, GTF2H3, CLK2, CLIC1, RAD23A, HTRA2, MBD2, SMUG1, CCM2L, SETMAR, MRE11, ALKBH2, A1BG, MIF, SLC22A1, XRCC5, ACP2, XPC, FANCB, HRG, SEC14L2, NEIL3, RRM2B, EPOR, GTF2H5, POU1F1, DCLRE1B, PER1, LIG1, PIK3CA, APTX, MCM2, ACAA1, SLC17A7, HLTF, CHAF1A, EPO

Column: 41598_2017_13905_MOESM8_ESM.xls-hypoxia_related_genes-Comparison_of_FPKM_values_from_liver_transcriptomic_data_of_BMR_R_and_NMR
Caption: (comp. Fig. 10 in Ref.16), 5 also showed hypoxia-regulation in Spalax liver (Supplementary dataset **7**)  Supplementary dataset 7
Genes (33): RUNX1, GRHPR, FGF9, PIK3AP1, CHRNB4, PTEN, MAST4, EN1, PIK3R1, FGF1, GRK3, FOXC1, MAP2K4, RAP1GAP2, CCDC66, GATA3, FGF10, THBS1, TBC1D1, HIF1A, RAB37, PIK3R4, AEBP2, ERBB4, TJP1, DSCAM, RBBP6, PIK3CB, HES1, LGR5, FGF20, EGFR, RCAN1
